Paper: PMC4955744
Source: Rummagene, which extracts columns of genes from supplementary tables. Genes are given as human symbols even where the study used another organism, and not in the table's order.

Column: v1.xml-Table_I-Cytokines_Chemokines
Genes (8): CCL22 CCL4 IFNG IL10 IL2 IL21 LTA TNF
